Gene lists read by software from the paper's tables and supplementary files (Rummagene). Names were converted to human gene symbols, whatever the organism studied; row order is not kept.

Genes (6): CD14, CD19, CD27, CD4, CD8A, SELL
Column: IJC-157-534-s003.pdf-0-Target

Genes (47): ACTN1, ATG2A, ATXN1, CD74, CEMIP2, COTL1, CYTH1, DNAJB6, DUSP4, EML4, EZR, GPRIN3, HLA-DPA1, HLA-DQA1, HLA-DQB1, HLA-DRA, HLA-DRB1, HLA-DRB5, IRF1, MYC, NPDC1, NR3C2, NT5E, P2RY8, PELI1, PLCB1, PMAIP1, PPP1R16B, PPP2R5C, PRKCB, PSME2, PTPN22, RAP1GAP2, RAPGEF1, RASA3, RASGRF2, REL, RGS1, RHOH, RPS4Y1, SAT1, SIK3, STAT1, TGFB1, TRAF3, USP36, ZNF331
Column: IJC-157-534-s002.xlsx-Supp_Table_17-DEG_CD8_CM_PD_W6_vs_CD8_CM_PD_W0

Genes (366): ABCD2, ABI1, ACAP2, ADAM10, ADAM19, ADAT1, ALOX5AP, ANKFY1, ANKIB1, ANKRD13D, ANKRD17, ANKRD44, ANXA6, AP3M2, APBB1IP, APOBEC3G, APOL6, ARAP2, AREG, ARHGAP25, ARHGAP35, ARHGEF18, ARHGEF3, ARHGEF6, ARL15, ASCC3, ASXL2, ATF7, ATG7, ATP2B1, ATP2B4, ATRN, ATXN1, ATXN10, ATXN2, ATXN7L1, BABAM2, BACH2, BAZ2B, BCAS3, BCL2, BTG2, BTN3A1, C12orf42, CAMK2D, CAMKMT, CARD11, CASP4, CBLB, CCL5, CD226, CD74, CD84, CDC14A, CDK19, CDK8, CDYL2, CEP350, CHD1, CHD9, CHST11, CITED4, CLSTN1, CMC1, CNTRL, COMMD10, CREM, CROT, CRTC1, CSRNP1, CST7, CWC27, CXCR3, CXCR4, DDIT4, DECR1, DENND1B, DGLUCY, DHRS3, DHRSX, DIAPH1, DIAPH2, DIP2B, DLG1, DNAJC1, DOCK11, DOCK2, DOCK9, DOK2, DUSP1, DYNLL1, EDA, EFL1, EIF4E3, EIF4G3, ELL2, ELMO1, ELP4, EPB41, EPSTI1, ERAP2, ETV6, EXOC2, EXOG, FAM168A, FARS2, FBXW7, FCHSD2, FLI1, FOS, FOSB, FOSL2, FOXN3, FRYL, FUT8, GAB3, GADD45A, GADD45B, GATA3, GBP1, GBP2, GBP4, GBP5, GIMAP4, GIMAP7, GLCCI1, GLIPR1, GMDS, GPATCH2, GPR132, GPR155, GPR174, GZMA, GZMK, H1-4, H4C3, HDAC8, HEATR5B, HECTD4, HELB, HERC4, HIP1R, HIVEP3, HLA-DPA1, HLA-DPB1, HLA-DRA, HLA-DRB1, HOOK2, IFI16, IFNAR2, IKZF2, IQGAP2, IRF9, ITGA4, JAK2, JUN, JUNB, JUND, KAT6B, KDM6B, KIAA0825, KIF1B, LCORL, LCP1, LDLRAD4, LRCH1, LRRC8C, LRRN3, LYST, MACF1, MAML2, MAP2K6, MAP3K1, MAP3K5, MAP4, MAP4K4, MAPKAP1, MARK2, MARK4, MBNL1, MCOLN2, ME2, MED13L, METTL15, MIA2, MINDY3, MIS18BP1, MYO1F, MYO5A, NBR1, NCALD, NCOA1, NDFIP1, NEK7, NFAT5, NFATC2, NFATC3, NFKBIA, NIN, NKG7, NLK, NLRC5, NPC1, NR4A2, NR4A3, NSF, NT5E, NUDT5, NUMB, NXT1, OAS2, OPTN, OSM, PACS1, PAG1, PAPSS1, PARP14, PARP8, PARP9, PCCA, PCSK7, PDCD10, PDE7A, PDSS2, PER1, PHACTR2, PHF21A, PHLDB3, PIBF1, PIK3IP1, PIK3R5, PIM1, PIP4K2A, PLCG2, PLCL2, PMS1, POLK, PPP1R12A, PPP3CC, PRH1, PRKACB, PRKCB, PRKCQ, PRORP, PRR5L, PSMB9, PSME2, PTPN22, PTPRJ, PYHIN1, QTMAN, R3HDM1, RAB27A, RAB6A, RABGAP1L, RAD50, RAP1GAP2, RAP1GDS1, RASSF3, RBM38, RBPJ, RCSD1, RFX7, RIPOR2, RNASEH2B, RNF213, RPRD2, RPS10, RSBN1L, RUNX1, S100PBP, SAMD3, SAMD9, SAMD9L, SAMHD1, SBDS, SC5D, SCML1, SEC22A, SELL, SH3D19, SH3KBP1, SIDT1, SKAP1, SKI, SKIL, SLAMF6, SLC25A42, SLC38A9, SLC39A11, SLC4A7, SLC9A9, SLCO3A1, SLF1, SLFN5, SLMAP, SMAD3, SMAD7, SMC4, SNX9, SOCS1, SOCS3, SPECC1L, SPIDR, SRPK2, ST6GAL1, ST8SIA1, ST8SIA4, STAT1, STAT5B, STAU2, STIM1, STK10, STK38, STK39, STRN, STRN3, STXBP5, SYNE1, TAMALIN, TANGO6, TAOK3, TBC1D22A, TBCK, TBL1XR1, THADA, THEMIS, TMEM165, TMTC2, TNFSF10, TNIK, TOX, TRABD2A, TRAPPC8, TRAPPC9, TRERF1, TRIM59, TSPAN5, TSPYL2, TTC39B, TVP23C, UBALD2, UBE2L6, UBE2W, UBE3C, UBR2, UIMC1, USP25, USP9Y, UTRN, VCL, VOPP1, VPS45, VTI1A, VWA8, WDFY1, WDR7, WNK1, XAF1, YPEL5, ZBTB10, ZDHHC21, ZFP36, ZMYM4, ZNF331, ZNF831
Column: IJC-157-534-s002.xlsx-Supp_Table_18-DEG_CD8_CM_CR_PR_W6_vs_CD8_CM_CR_PR_W0

Genes (287): A2M, ABCC1, ACOT7, ACTG1, ACTN4, ADA, AKT3, ANK3, ANKRD11, ANTXR2, ANXA5, APOBEC3G, APOL6, ASAP1, ASMTL, ATG2A, ATM, ATP1B3, ATP5F1C, BAZ2B, BBS2, BBS9, BCL11B, BCL2, BICDL1, BRD1, C11orf65, CAPZB, CASP4, CCDC50, CD38, CD52, CD69, CD7, CD74, CEMIP2, CERS6, CFAP97, CFH, CHST11, CLIC3, CLK1, CLTB, CMC1, CMC2, CMIP, CNOT2, COPE, CORO1A, CORO7, COTL1, COX5A, CPQ, CREM, CTLA4, CYCS, CYTH1, CYTH3, DDIT4, DDX3Y, DHRS7, DNAJC3, DNM2, DNPH1, DOCK7, DPY19L1, DUSP10, DUSP2, DUSP4, DYNLL1, EIF1AY, EIF4B, ELL2, ENTPD1, EPSTI1, ERC1, EVI2A, EVL, EZH2, FABP5, FAM169A, FAM222B, FBXW7, FMN1, FOXO1, GALNT10, GAPDH, GBP1, GBP2, GBP4, GBP5, GCH1, GGT7, GNG2, GPR132, GPR183, GPRIN3, GRK5, GSPT1, GSTK1, GTPBP1, GYPC, H1-4, H2AC20, HAPLN3, HAVCR2, HDAC4, HHAT, HLA-DMA, HLA-DMB, HLA-DPA1, HLA-DPB1, HLA-DQA1, HLA-DQB1, HLA-DRA, HLA-DRB1, HLA-DRB5, IDH2, IFI35, IL21R, IL6ST, IL7R, IMMP2L, IRF1, IRF9, ISG15, ISG20, ITGB2, ITGB7, ITM2A, JAKMIP2, JARID2, KLF3, KLRF1, KLRG1, LDHA, LIMD2, LIME1, LMNB1, LY6E, MAP2K2, MGAT4A, MPP7, MRPL54, MT-ATP8, MT-ND2, MT-ND3, MT-ND4L, MT-ND6, MT2A, MTHFD1L, MTHFD2, MXI1, MYBL1, MYO9A, N4BP1, NAMPT, NAPA, NFATC2, NFIA, NFKB1, NOP10, NOP58, NPDC1, NR3C2, NR4A2, NR4A3, NSG1, NUSAP1, OASL, P2RY8, PDE4D, PDE8A, PELI1, PHACTR2, PHB2, PHPT1, PIM3, PLAAT4, PLAC8, PLCB1, PLEK, PLEKHA1, PLEKHA2, PMAIP1, POMP, PPP1R16B, PPP6R2, PRKN, PSMB10, PSMB3, PSMB8, PSMB9, PSMD8, PSME1, PSME2, PSME4, PTGDR, PTGER2, PTPN22, PTPRJ, PTPRM, PYCARD, PZP, RAB8B, RABGEF1, RANBP2, RAPGEF1, RASGRF2, RCBTB2, RCOR1, REL, RELB, RGS1, RHOH, RNF144A, RPL38, RPS4Y1, S1PR1, SAT1, SGCD, SGTB, SIDT1, SIK3, SIRAL2, SIRT2, SKI, SKIL, SLA2, SLC25A3, SLC25A5, SLC2A3, SLC35F1, SLC38A2, SLC7A5, SMC4, SORL1, SP140, SPEF2, SPON2, SSBP2, SSBP4, ST6GALNAC3, STAT1, STAT3, STX17, SVIL, SVIP, TAFA1, TAP1, TBC1D19, TENM1, TESC, TGFB1, THRA, TMSB10, TNFAIP3, TNFRSF14, TPRG1, TPST2, TRAF3, TSGA10, TTC39C, TUBA4A, TXNIP, TYMP, UBASH3B, UBE2L6, UCP2, UGP2, USP36, USP9Y, UST, UTY, VAMP5, VPS37B, WDFY1, WDPCP, ZBTB20, ZC3HAV1, ZFY, ZKSCAN1, ZMIZ1, ZNF331, ZNF490, ZNF683, ZSWIM5
Column: IJC-157-534-s002.xlsx-Supp_Table_19-DEG_CD8_EM_PD_W6_vs_CD8_EM_PD_W0

Genes (200): ABCD2, AMMECR1, APBB1IP, ARHGAP25, ARHGEF3, ARHGEF6, ATE1, ATP10A, ATP2B1, ATP2B4, ATRN, ATXN10, ATXN7L1, BACH2, BCL2, BTG2, CCDC28B, CCDC88C, CD38, CD83, CENPK, CEP78, CEP85L, CERS6, CHST11, CLIC3, CNTRL, CREM, CSK, CSRNP1, CTLA4, CX3CR1, CXCR4, DDIT4, DGLUCY, DUSP1, DYNLL1, EIF4G3, ELL2, EPSTI1, ERAP2, EZH2, FAM177A1, FCHSD2, FGFBP2, FLI1, FOS, FOSB, FOSL2, FUT8, GAB3, GABARAPL1, GADD45A, GALNT11, GBP1, GBP2, GBP4, GBP5, GIMAP7, GK5, GP6, GPR155, GRAP2, GZMB, GZMH, HADHB, HDAC8, HEATR5B, HELLS, HLA-DPA1, HLA-DPB1, HLA-DRA, HLA-DRB1, HLA-DRB5, HOOK2, IDI1, IER2, IFI16, IL21R, IL4R, INPP4A, INTS7, IRF1, IRF9, ISG15, ITGAL, JAK2, JMJD6, JPT1, JUN, JUNB, JUND, KATNAL1, KDM6B, KIAA0825, LMNA, LY6E, MACO1, MAFF, MAP3K5, MAP4, MCOLN2, METRNL, MIS18BP1, MRE11, MVP, MYBL1, MYO1F, NCALD, NFAT5, NFATC3, NFKBIA, NLRC5, NOCT, NPC1, NR3C2, NR4A2, NR4A3, NRIP1, NSD2, NXT1, OAS1, PAG1, PARP9, PDCD4, PELI2, PHF21A, PIK3CD, PIK3IP1, PLCG2, PLK3, PRKCI, PSMB8, PSMB9, PSME2, PTPN6, PTPRJ, PYCARD, PYHIN1, R3HDM1, RAB3GAP1, RAP1GAP2, RAPGEF6, RBM38, RGCC, RSU1, RUNX1, SAMD3, SAMD9L, SAMHD1, SBDS, SBF2, SCML4, SELENOK, SELENOM, SGCD, SKI, SKIL, SLC35E1, SLC38A9, SLC7A5, SLC9A9, SLF1, SMAD7, SMC4, SNX9, SOCS3, SOS1, SSBP3, ST6GAL1, STAT1, STIM1, STK38, STK39, SYNE1, TAOK1, TAP1, TBCK, TGFBR3, THEMIS, TIMM8B, TNF, TNFSF8, TNIK, TOM1, TRERF1, TRIM59, TSC22D2, TSPYL2, UBE2L6, UBR2, UCP2, UPP1, USP25, USP28, VCL, XAF1, YPEL5, ZFP36, ZNF331
Column: IJC-157-534-s002.xlsx-Supp_Table_20-DEG_CD8_EM_CR_PR_W6_vs_CD8_EM_CR_PR_W0

Genes (201): A2M, ACSL6, ACVR2A, ADAM19, ADAM23, ADAM8, ADAMTS17, AHNAK, AHR, ANK3, ANTXR2, ANXA1, ANXA2, AOAH, AP3M2, AREG, ARHGAP5, ARL4A, ATP8A1, AUTS2, B3GAT2, BCL2, BCL6, BHLHE40, CAST, CCDC112, CCND2, CD200R1, CD7, CD74, CDK6, CDKN1B, CERS6, CISH, CRIP2, CRTAP, CRYBG3, CSRNP1, CYB561, DDIT4, DDX3Y, DLEU7, DNAI3, DOK6, DPP4, DPY19L1, DYNC2H1, DYNLT3, EDA, EDARADD, EGLN3, EHD4, EIF1AY, ELK3, ENO2, ESR2, EYS, FAM13A, FAS, FBXL16, FBXL8, FER, FGL2, FKBP5, FMN1, FNDC3B, FNIP2, FOS, FOSB, FOSL2, FRMD4B, FRY, FXYD1, FXYD2, FXYD7, GAB2, GADD45B, GAREM1, GCSAM, GLUL, GPR15, GPR183, GPSM2, GRIP1, GYPC, GZMA, GZMM, HERC5, HHAT, HLA-DRA, HLA-DRB1, HOPX, ID2, IL2RA, IL7R, INPP4B, ITGB1, JUNB, KAT2B, KIF5C, KRT1, LDLRAD4, LGALS1, LMNA, LPAR6, MAF, MAGI3, MAL, MB21D2, MCC, MDFIC, MFHAS1, MIB1, MT-ND6, MTSS1, MYBL1, MYO16, MYO1D, MYO6, NBPF15, NBPF26, NCR3, NFE2L1, NFIA, NHSL2, NR3C1, NR3C2, NSG1, NT5E, NUCB2, OSM, PCSK1N, PDE8A, PELI2, PI16, PIK3IP1, PIM1, PPP3CA, PRDM1, PRKX, PROCR, PSTPIP2, PTCH2, PTGER2, PTGER4, RADX, RCBTB2, RGS10, RNF157, RPS26, RPS4Y1, SAMSN1, SBF2, SCGB3A1, SEPTIN11, SGCE, SIRAL2, SLC25A24, SLC35A1, SLC39A8, SMAD5, SNX24, SOCS2, SOCS3, SOS1, SPDYA, SPECC1, SSBP2, STK17A, STOM, STX2, SUSD4, SWT1, SYNE3, TAFA1, TANC2, TCEAL4, TGFBR2, TIAM1, TIMP1, TMEM107, TMEM214, TNFRSF4, TOB1, TOX, TPRG1, TRPC1, TSPAN18, TSPAN2, TTC33, TUBB4B, USP46, USP9Y, UST, UTY, VSIG1, WDR86, YWHAH, ZC3H12A, ZFP36, ZFYVE9
Column: IJC-157-534-s002.xlsx-Supp_Table_21-DEG_CD8_CM_3_vs_all_CD8_CM

Genes (335): A2M, ABCB1, ABCC1, ABCG1, ACOT7, ACP5, ACTG1, ADA, ADAM10, ADGRE5, ARF4, ARL17B, ASAP1, ASMTL, ATF3, ATG2A, ATP1B3, B4GALT1, BCL11B, BCL3, BCL6, BHLHE40, BICDL1, BIRC3, BORCS5, BRD2, BRD7, BRMS1L, BTG2, C9orf72, CAPG, CASS4, CCDC50, CD27, CD300A, CD38, CD69, CD7, CD74, CD83, CDKN2A, CEP19, CERS6, CFAP210, CHD7, CITED2, CKS2, CMC2, CORO1A, CORO7, COTL1, CPQ, CREM, CROCC, CRTAM, CSRNP1, CTLA4, CTSD, CX3CR1, CYCS, DCP1B, DDX3Y, DNAJA1, DNPH1, DOK2, DUSP1, DUSP2, DUSP4, DUSP5, EBPL, ECE1, EIF1AY, EIF4A3, ELL, ELL2, ENTPD1, EPS8, ERC1, ERCC1, ERF, ESYT2, ETV6, EZH2, FABP5, FAM53C, FCGR3A, FOS, FOSB, FOSL2, GAB3, GADD45A, GADD45B, GALM, GBP1, GBP2, GCC2, GCH1, GIMAP7, GLA, GNAQ, GPR132, GPR68, GRK5, GTPBP1, H1-4, HAPLN3, HAVCR2, HEXIM1, HLA-A, HLA-DMA, HLA-DMB, HLA-DPA1, HLA-DPB1, HLA-DQA1, HLA-DQB1, HLA-DRA, HLA-DRB1, HLA-DRB5, HMGCS1, HNRNPLL, HOOK2, IER2, IER5, IER5L, IFNG, IFNGR1, IFRD1, IKZF3, IL21R, IL6ST, IL7R, IQCN, IRF9, ISG15, ISOC2, ITGB7, ITM2A, ITPRIP, IVNS1ABP, JAKMIP2, JAZF1, JUN, JUNB, JUND, KAT2B, KDM6B, KIF5C, KLF3, KLRC4, KLRF1, KLRG1, KPNA2, LAG3, LDHA, LDLR, LGALS1, LIME1, LMNA, LTB, MAF, MAPRE2, MCL1, MED29, MGAT4A, MIDN, MRPL28, MT-ND6, MTHFD2, MYADM, MYBL1, NAB1, NAMPT, NAPA, NARF, NCAPG2, NFATC2, NFIL3, NFKB1, NFKBIA, NFKBIB, NFKBIZ, NOCT, NPAT, NPDC1, NR3C2, NR4A1, NR4A2, NR4A3, NSMCE1, NSMCE3, NXT1, OASL, OAT, ODC1, ORAI2, OSBPL5, P2RY8, PDE4A, PELI1, PER1, PHB2, PIM3, PLCB1, PLEK, PLEKHA1, PLK3, PMAIP1, POLD4, POLR2A, PPA2, PPP1R15A, PRDM1, PRH1, PRPF8, PSMB10, PSMB9, PSME2, PTGDR, PTGER4, PTMS, PTPN22, PYHIN1, PZP, RAB34, RABGEF1, RALGDS, RANBP2, RARA, RBL2, RCOR1, REL, RELB, RESF1, RGCC, RGS1, RGS19, RGS2, RHOF, RHOH, RILPL2, RNASET2, RNF19B, RPS4Y1, RRP12, S1PR5, SAMD3, SAT1, SENP7, SERTAD1, SGCD, SIDT1, SIK3, SIRAL2, SIRT2, SKIL, SLC10A1, SLC12A2, SLC16A1, SLC2A3, SLC35D1, SLC35F1, SLC38A2, SLC4A4, SLC7A5, SLFNL1, SMAD4, SMAD7, SNAP47, SOCS1, SOCS3, SORL1, SPDYA, SRGN, SRSF2, SSBP4, ST6GALNAC3, STAT3, STK38, STX11, SURF4, SYTL2, TAFA1, TAP1, TBC1D10C, TENM1, TENT4A, TENT5C, TEX14, TFRC, TG, TGFB1, TMCC3, TMEM71, TMPO, TMSB10, TNF, TNFAIP3, TPM4, TRAF3, TRIM56, TSC22D2, TSPYL2, TUBA1A, TUBA1C, TUBA4A, TXNDC11, TXNIP, TYMP, UBE2L6, UBE2S, UCP2, UHMK1, USP36, VAMP5, VSIR, WDFY1, WDR3, WDR47, WDR74, XCL2, YBX3, YIPF4, YPEL5, ZC3H12D, ZDBF2, ZFAND5, ZFP36, ZFP36L1, ZFY, ZKSCAN1, ZMYND11, ZNF331, ZNF490, ZNF683, ZRANB2
Column: IJC-157-534-s002.xlsx-Supp_Table_22-DEG_CD8_EM_5_vs_all_CD8_EM

Genes (125): ABI3, ADGRG1, ADGRG5, AGPAT4, AP3M1, ARHGEF6, ARL17B, ARRDC3, ASCL2, ATP10A, BACH2, BTG2, C1orf21, CD28, CD300A, CD44, CD74, CDKN2A, CEP78, CORO7, COTL1, CX3CR1, CXCR4, CYRIA, DUSP1, DUSP2, DUSP4, EFHD2, EPB41L4A, FCGR3A, FGFBP2, FGL2, FNDC3B, FOS, FOSB, GAB3, GALNT3, GNLY, GZMB, GZMH, GZMK, HEATR5B, HLA-DRB1, IFIT5, INPP4A, ITM2A, JAZF1, JUN, JUNB, JUND, KAT2B, KLRC4, KLRD1, KLRF1, KLRG1, LAIR2, LILRB1, LIMA1, LNPEP, LPCAT1, LTB, MAF, NAMPT, NCR1, NELL2, NFATC3, NFKBIA, NR4A2, NR4A3, OSBPL5, PATJ, PER1, PEX11B, PIK3AP1, PLEK, PPP2R2B, PRF1, PRKACB, PRR5L, PRSS23, PTPN12, PYHIN1, RAP2A, RC3H2, RCAN3, RELB, RESF1, RGCC, RGS9, RHOH, RPS4Y1, RUNX1, S1PR5, SAMD3, SAMD9L, SGCD, SIDT1, SLAMF6, SLAMF7, SLC2A3, SLC35F1, SLC4A4, SLC4A7, SLC7A5, SLCO4C1, SOCS3, SRBD1, SSBP3, ST8SIA6, STAT3, STK39, SYNE1, TAOK1, TGFBR3, THEMIS, TMCC3, TTC38, UBE2F, USP28, USP9Y, VCL, VIM, ZFP36, ZFP36L2, ZNF331
Column: IJC-157-534-s002.xlsx-Supp_Table_23-DEG_CD8_EM_2_vs_all_CD8_EM

Genes (277): ABCB1, ABTB3, ACVR2A, ADAM19, AKTIP, ALOX5AP, ANK1, ANXA1, ANXA5, AOAH, APBA2, ARF5, ARHGAP21, ARHGAP26, ARID5B, ATP10A, ATP8A1, BACH2, BCL2, BET1, BIRC3, BLMH, BTBD9, C1orf162, CADM1, CAPG, CASP2, CBLB, CCDC141, CCDC167, CCL5, CCND3, CCR4, CD200R1, CD300A, CD40LG, CD52, CD55, CD58, CD82, CDHR3, CDK2AP2, CEMIP2, CFAP95, CHCHD1, CHST7, CISD2, CITED4, CKAP2, CMTM8, COMTD1, CRIP1, CRTAM, CRY1, CSGALNACT1, CTSW, CUX1, DCK, DDX3Y, DEGS1, DENND1B, DHRS3, DOCK3, DPYSL2, DSTN, DUSP2, DYNLL1, EDA, EED, EEPD1, EMP3, ERN1, EVA1C, EVI2A, EVI2B, EZH2, FAS, FBXO32, FHIT, FIRRM, FOS, FOSB, FRY, FUT7, FXYD1, FXYD2, FYN, GALT, GATA3, GBP5, GCSAM, GDPD5, GIMAP7, GLB1, GLIPR1, GNAQ, GNG10, GNPTAB, GOLGA7, GPR171, GPR183, GSTK1, GZMA, GZMK, GZMM, HDGFL3, HDIP1, HELLS, HIP1R, HPRT1, IBTK, ICOS, ID2, IGF1R, IKBKE, IKZF2, IKZF3, IL2RG, IL6R, ITGB1, ITPR1, ITPRID2, ITPRIP, JPT1, JUN, KCNQ5, KIAA0825, KLF9, KLRD1, KRT1, LAG3, LGALS1, LGALS9, LIMA1, LNPK, LPAR6, LYAR, M6PR, MAST4, MATK, MCTP2, ME2, MFHAS1, MIS18BP1, MRFAP1L1, MRPL15, MT-CO3, MT-ND1, MT-ND2, MVB12B, MYBL1, NABP1, NCAPG2, NELL2, NFKBIA, NKG7, NR3C2, NR4A2, NRIP1, NSG1, NT5E, NUCB2, OXNAD1, PALM2AKAP2, PAM, PCSK5, PDE3B, PDE4B, PDE4D, PDIA4, PDIA6, PELI2, PER1, PI16, PIK3IP1, PITPNC1, PLAC8, PLCB1, PLEK, PLEKHA5, PPIB, PPP1R9B, PPP2R2B, PRDX1, PRDX3, PRKCH, PRKN, PRMT2, PRR5L, PSMC2, PSTPIP2, PTGDR2, RALGPS2, RASA3, RASGRF2, RCBTB2, RGCC, RNF130, RNF157, RNF214, RPS26, RPS4Y1, RTKN2, RUNX2, RUNX3, S100A11, S1PR1, SAMD9L, SBF2, SCML1, SEC11C, SEC61B, SEC61G, SELL, SEMA5A, SERPINB6, SERPINB9, SFMBT2, SH3YL1, SIK3, SIRAL2, SIT1, SKA2, SLC9A7, SLC9A9, SLF1, SLFN11, SMAD7, SMC4, SMC6, SNED1, SNX9, SSH2, ST8SIA1, ST8SIA4, STAT3, STAT4, SUSD4, SYNGR2, SYTL3, TAF4B, TANC2, TBL1X, TBXAS1, TENM1, TESPA1, TGFBR2, TIAM1, TNFRSF4, TNFSF10, TNFSF8, TNRC6C, TRABD2A, TRAF1, TRAT1, TRIB2, TRIM59, TRPS1, TSPAN18, TVP23C, TXK, TXN, UBAC2, UPP1, UQCC5, USP46, USP9Y, UTY, VAV3, VCL, VPS37B, YES1, ZBTB7B, ZDHHC21, ZEB2, ZFYVE9, ZNF331
Column: IJC-157-534-s002.xlsx-Supp_Table_24-DEG_CD8_CM_7_vs_all_CD8_CM

Paper: PMC12141980
